Paper: PMC4564383
Source: Rummagene, which extracts columns of genes from supplementary tables. Genes are given as human symbols even where the study used another organism, and not in the table's order.

Column: mmc3.xlsx-pY_peptide_list-Unnamed_4
Caption: Supplementary data
Genes (60): ACO2, ADAMTS5, AKAP4, ARHGAP32, ARHGAP6, C6, CCDC50, CD244, CDK2, CFAP58, CNNM3, CTTN, DNAH1, DOK2, DYRK1A, EIF4EBP1, ENO1, ENO2, FCHSD2, FUBP1, GAB2, GAB3, GRB2, IL2RB, IL36B, ITSN2, JAK1, JAK3, LPP, MAPK1, MAPK14, MAPK3, NCALD, NUP107, PCBP1, PDIK1L, PIK3C2B, PLEKHM3, PNPLA1, PTPN11, PUM2, ROCK2, SCAMP3, SDCBP, SHC1, SPEN, STAM2, STAT5A, TNK2, TTC38, TTLL3, TTN, TTYH2, UACA, UMPS, USP11, USP54, VPS51, WAS, ZNF585B
